Paper: PMC11187347 (part 4 of 5)
Gene lists read by software from the paper's tables and supplementary files (Rummagene). Names were converted to human gene symbols, whatever the organism studied; row order is not kept.

Column: Table_1.XLSX-Supplementary_Table_9-Unnamed_1
Genes (1981): ADAMTS4, CA13, IL4R, CASP9, RIDA, VTI1A, IL36A, CEP43, SERPINB5, ADIPOQ, F13B, VCPKMT, SERPINB6, TIE1, LAMB1, RHOC, PMS1, PLG, PON2, PRDX1, COMP, GLRX5, ROR1, GORASP2, GPIHBP1, GZMH, APOF, SHMT1, ARSB, MIF, PCSK9, TNFRSF9, VSIG10, FUOM, HLA-A, DCN, SPINT2, LACTB2, RAB44, CCL17, KIR2DS4, NT5E, MYOM3, FDX1, KLK6, RILP, TNFRSF10B, CTRC, CHRDL2, PSME2, KLRB1, HMCN2, ADA, OSMR, KYAT1, TNFSF12, FAP, NIT2, HADH, ICAM5, VEGFB, SCPEP1, PADI2, ARB2A, HGFAC, KLKB1, COL2A1, FCGR2A, HBQ1, OCLN, TFRC, FGA, GLT8D2, KITLG, SERPINE2, CD248, RGMB, PDLIM7, IPCEF1, PGD, SLITRK1, KLK11, ARHGAP25, LAT, BCHE, MTHFD2, CEACAM21, CTBS, TGFB2, MMUT, FABP5, C9, DCBLD2, FARSA, PILRA, SERPINA1, MSTN, FRZB, GFRA2, FCGR3B, PXDNL, EFHD1, TNFRSF1B, SERPINA11, KIFBP, CD40, NAPRT, SIGLEC8, PZP, ADAMTS15, SPINK1, ASPN, NCF2, REEP4, CD74, CXCL11, PROS1, RAD23B, CCS, LGALS7, IL1RAP, CDA, EDF1, CANT1, SAXO6, PLCB2, CCN2, PLXDC1, SLC4A1, GSR, BAIAP2, TDRKH, CDON, FAM3C, EFCAB14, APOD, AKT3, WNT9A, APRT, PTPRH, ENTPD5, TNXB, TMPRSS5, AOC1, SIGLEC6, COMT, CEACAM6, PAPPA, CD59, C1QTNF5, C1S, PTPRC, ATXN3, FBN2, CPQ, ZBP1, SERPINA5, SFTPA1, RANBP1, RALB, AHNAK, RRM2B, LAG3, TNR, EFNA4, LCP1, WARS1, CR2, CST1, IGFBP3, CD70, METAP1D, AZU1, OPLAH, SDCCAG8, B4GAT1, SIAE, FNDC1, CGB8, IL18BP, GPNMB, CD300E, GMPR2, MOCS2, CCER2, CDHR1, CACNB3, CMC1, CFI, RWDD1, DMP1, ANXA11, GRHPR, BTC, RILPL2, NUMB, BOLA2B, HAVCR1, ANGPTL3, CD79B, PFKFB2, MEP1B, KLK1, CPA4, CSF3R, PSMD9, GGACT, GRK5, CIAPIN1, CLEC1B, SMARCA2, CTSC, FSHB, DBH, PCDH17, HDDC2, GRIK2, LYPD3, LTB, CTSF, CALCOCO2, ANGPTL7, PTX3, CD55, SIRT2, ADAM8, CWC15, ST3GAL1, PCOLCE, MINK1, STC1, CCL22, FAM171B, NECTIN4, C2orf69, LMNB2, LBP, GPD1, OMD, CD48, KIF1C, MMP7, CD2AP, C7, PRDX6, SERPINC1, ARFIP1, SMPDL3A, ESYT2, MFGE8, LYSMD3, SHH, TRDMT1, MCFD2, PPM1F, SLC39A5, CCL5, CCN5, SSC4D, TANK, CDH17, BCAT1, IDO1, IL10RA, SERPINA12, GUSB, CDCP1, CCL7, SCP2, REG3G, PDE5A, MYO9B, SESTD1, PEPD, CSF2, PON3, GCNT1, MSRA, NCAM1, C1QTNF9, DNAJC6, DDAH1, MEGF10, MXRA8, KLK8, DNAJA4, EGF, TF, DSCAM, AMBP, UMOD, CTRB1, TNFRSF12A, DCTD, SV2A, EIF2AK3, VSTM2L, SNX2, MDK, LGALS3BP, GPR15LG, COL9A1, TARBP2, FADD, PRSS2, XRCC4, RNF43, COL6A3, CNTN5, VWF, PEBP1, SEL1L, PPL, DCXR, ACOT13, TPPP3, APBB1IP, SELENOP, DKKL1, HYOU1, SEPTIN8, IGSF21, SF3B4, MAD1L1, PRKAR2A, LACRT, CFD, AXIN1, MTHFSD, ASRGL1, SPON2, SNX18, IL12RB1, CERT1, COL4A1, NCR3LG1, NCAM2, DECR1, PRDX3, WIF1, SCN4B, C19orf12, ITGB7, SNX15, PDIA5, STX7, GZMB, LHB, SPINT1, ENG, TIGAR, MAPK9, SLA2, C2, HSPA1A, IGFBPL1, COCH, SAA4, SNCA, MYOM2, VNN1, VPS4B, NELL1, KAZALD1, TOR1AIP1, IL17RB, SLURP1, CPE, FUT8, GAL, IL20RB, TIMP3, SERPINI1, FASLG, PAFAH2, CLEC3B, THTPA, IL31RA, MPHOSPH8, ANXA4, RRM2, CA12, ADAM22, PTPRZ1, TAFA5, ITGAL, GOLGA3, TACC3, FCRL5, CCL15, GFAP, NMNAT1, PSG1, MITD1, GUCA2A, LAMP1, CXCL9, FCN2, ARL2BP, NPY, ITGB2, APOC1, CKMT1B, VCAM1, NIT1, TXNRD1, CLEC1A, EBAG9, SMPD3, ADH1B, GSTP1, HIP1R, PLIN3, UXS1, NCAN, SUSD1, ADGRE5, SMOC1, TMPRSS11D, BAMBI, AGRP, CDH2, CEACAM1, CAPG, GASK1A, CXADR, VWA1, SERPINB1, MAPK13, NAA80, QSOX1, CCDC50, MCEMP1, DNPEP, CCL20, FCRL2, ANGPT1, PECAM1, CLPS, PTS, AHSG, TNFRSF4, SIL1, AP1G2, LAP3, SEPTIN9, TNFSF13B, TYMP, PI3, GALNT7, SMPD1, C1QA, UROD, TBCC, CLUL1, SPARC, PGLYRP1, VTCN1, XCL1, PODXL, KIAA0319, MICALL2, TTF2, LAIR2, PKD1, IL1R2, DPP7, BACH1, F7, LILRA6, PAXX, SETMAR, FGFBP1, MICA, NMI, KLK3, CES1, KLRD1, VIT, JAM3, PALM, NPPC, DEFA1B, DPP6, CEP170, CXCL16, TMSB10, ADAM15, F11, APCS, CD80, SNX9, CRHBP, SNAP29, SLC16A1, DNAJB14, OGFR, PRRT3, NELL2, SORD, CD63, TNFSF14, CRH, ACAN, SEZ6, EIF5, STX8, TGFBR1, CDKN1A, NAP1L4, HMOX1, RAPGEF2, B4GALT1, IDI2, PM20D1, THY1, PAG1, BIN2, CLIP2, ST13, BLNK, DAG1, LDLRAP1, ZBTB17, PHACTR2, CD244, APPL2, CCL8, KLK14, HSPB1, CRADD, DTNB, DPY30, ALDH3A1, NPL, BTN1A1, HPCAL1, CRYZL1, CCL28, BPIFA2, GIMAP7, ARG1, CSF1, TIPE2, CLEC4M, SOD3, CRIM1, BCL2, POSTN, HLA-DRA, PDIA3, PRG2, SERPINB8, SERPINA9, CLU, NT5C3A, THBS4, ECE1, PDCD1, MB, MPO, PLA2G15, FABP6, FGFR4, FCAMR, PYY, PRDX5, DOC2B, ITGAV, GSN, CCN1, UROS, NPTXR, C1QL2, SH2B3, RECK, STAMBP, IL7R, SH3BP1, MSLN, LIPF, CALCA, GZMA, GPA33, HSPA2, FGFR2, EPHA1, CDSN, DKK4, CCN4, PTN, HJV, NPTX2, RTN4R, LRRC38, DSG2, ITIH3, C1QTNF1, CHGA, CLSTN2, BDNF, FKBP7, APOL1, GCLM, MUC16, SUMF1, LONP1, PROC, MTIF3, C5, FCN1, TFPI, CD36, NME3, PYDC1, CHIT1, PHLDB1, FN1, TNFRSF10C, CBLN4, SIRPB1, S100A11, PCDH9, ANXA3, ACE, PINLYP, NAGK, TNFRSF11A, CEP152, INPP1, PROK1, AKR1B1, LRIG1, OXT, ENSA, ERC2, FKBP5, CD7, LECT2, PRSS8, SDHB, PRAP1, CD160, ITGA6, PSAPL1, AMIGO1, CST7, BPIFB1, C1QTNF6, MAPKAPK2, SH3GLB2, LRP11, SCGN, SULT2A1, C8B, TNFRSF13B, IGFBP2, CASP3, CA3, CCL14, PLAU, NHERF2, FUT5, ARHGEF10, PRKG1, SPINK8, PRTN3, AARSD1, CST3, ADGRB3, CASP8, CD38, EIF4G3, ENPP2, FCGR2B, ABL1, CAPN3, BST2, SLAMF1, RGMA, GPR158, PTK7, NUDT5, DLK1, LMNB1, HCLS1, CXCL6, TWF2, RARRES2, ADGRG1, NTF3, PTPRB, CD109, LUZP2, BPIFB2, OSTN, RNASEH2A, SFRP1, DKK1, SWAP70, TNFRSF1A, AGT, LILRB2, DGCR6, IFNGR2, LY96, CRYM, DPP10, RLN2, CGREF1, LEFTY2, ECHDC3, NFU1, LTBP2, GNLY, NPC2, KIRREL2, RALY, MCAM, WASF1, CCL3, SLIT2, OXCT1, MRI1, NINJ1, IFNG, KLK13, FBP1, PIK3IP1, PSAP, PRSS53, CD164L2, PDGFC, PSMG4, GAS6, FSTL3, RTN4IP1, IRAK4, CSF1R, SLC39A14, CD28, FGFBP3, CFB, TLR1, HSPB6, BST1, CD22, KLK4, NFATC1, ANGPTL4, ADAMTS1, ESM1, MINDY1, TMED8, IL12B, C4BPB, STK4, CPXM2, KHK, ICAM2, CXCL8, GIPC3, FST, PKD2, IL32, GBP1, CILP, DRAXIN, NRCAM, PLB1, ACP1, KIR2DL3, HSBP1, CHI3L1, ALCAM, CLEC10A, GALNT2, TBC1D23, VGF, VSIG10L, AAMDC, F12, AGXT, CCDC134, NRP2, HPSE, LILRA5, TACSTD2, F2, IL5RA, FABP1, BOLA1, IL17RA, RASSF2, MANF, PDCD6, DBN1, APOH, TK1, VSIR, CTSD, ATP6V1G2, ART3, SPINK4, PLAUR, SCGB1A1, CNDP1, SCRG1, ENPP7, LPCAT2, FABP2, KLRF1, PDCD5, ADAM23, TNFSF8, ITIH5, SCLY, CRNN, NID2, DAPK2, ELN, PPME1, SPOCK1, PTPRF, WFIKKN1, CD6, AMFR, CXCL13, OGN, IMMT, KIR3DL1, GIMAP8, WFDC12, PHYKPL, EPHX2, NAGA, EREG, RABGAP1L, VNN2, DPEP1, GRN, DTYMK, NPHS1, TNN, CRTAC1, LTBP3, SUOX, ARG2, CELA2A, MATN2, EHBP1, CLEC14A, OLFM4, CCL18, TMPRSS15, IGHMBP2, ENTPD2, IGFBP1, SCARF1, PRSS27, TFF3, MUC13, MME, TIGIT, CHMP1A, THBD, F10, ERBB2, ITGBL1, EFNA1, ASPSCR1, C1R, COL1A1, CCL16, LRIG3, TGOLN2, OSM, TNFRSF11B, FGR, ITGA2, TNFAIP2, CTSZ, CD5L, CBS, DNAJC21, NCR1, CXCL14, MANSC4, F3, EPPK1, COLEC12, ULBP2, CRIPTO, SOST, LAYN, DTD1, SEMA7A, SUSD2, TGFBR2, DXO, CSTB, AFP, LRRC37A2, GATD3, APOE, FGF21, S100A14, ACHE, PBXIP1, SPESP1, PRR4, MAP4K5, PI16, GBP4, QPCT, CLEC5A, HEBP1, EHD3, CEACAM5, HMOX2, LYAR, CELA3A, PALM2AKAP2, MCEE, PDCD1LG2, LGALS9, ELOA, ENAH, TPSAB1, EBI3, BCR, YJU2, AGR2, SCGB3A2, SPRR3, TNF, NOTCH2, MAP2K1, SERPINH1, SELPLG, S100A16, GALNT5, NPPB, JAM2, TPP1, CAMKK1, IL36G, ICAM4, SAT2, C6orf58, CLC, DDI2, MTR, REG1A, PTGES2, MUC2, PRDX2, EDN1, DOK2, CDHR5, TNFSF10, ADM, TBCA, MMP1, SPARCL1, ENO1, TMEM25, PLA2G4A, TEK, CRELD1, NUDT2, LMOD1, SFRP4, DBI, WFIKKN2, DDT, FTCD, SPON1, NECTIN2, PPP2R5A, AGRN, ANKRD54, PDGFA, CASP10, GOLM2, NFKB1, TNFRSF14, COL5A1, LGALS1, IL33R, SIGLEC9, THOP1, PAMR1, CR1, BGLAP, NEO1, RNASE6, DCTPP1, KLK7, DSG4, CPM, CHAD, EFEMP1, VAV3, TSPYL1, C1orf116, DLL1, PNMA1, HBZ, COL18A1, RAB6A, HDGF, NCS1, FNTA, PBLD, CLIC5, GIT1, TXN, CETN3, PTPRM, GRAP2, PDZK1, RET, MATN3, PADI4, MESD, CEMIP2, CTSV, HBEGF, PLSCR3, PSCA, MST1, HSD17B14, NTRK3, CA5A, CDHR2, CD83, CELSR2, GGT1, PIBF1, TNFRSF10A, VSIG2, GNAS, COQ7, C2CD2L, IL22, TST, UBE2L6, EZR, LAMP3, PGA4, TGM2, TFF2, ANGPTL1, SCAMP3, TDP1, KLK10, DARS1, OMP, FKBP1B, ISM1, FGF2, RSPO3, GGT5, F2R, ATP5IF1, CRELD2, DPT, SCG2, QDPR, INSR, KDR, CEACAM16, TPMT, GDNF, IL17C, GLO1, PRELP, TRIM40, NFKBIE, CD27, PCSK7, BSG, TNFRSF17, NFASC, ITIH4, IMPA1, CNTN2, GM2A, GP1BA, MLN, PRG3, VSNL1, WASF3, CEACAM20, EPHB6, AHSP, FABP4, PPP1R14D, CCL21, SFTPD, CLMP, FGFBP2, IL10, ADAM9, RPA2, GNPDA1, SEMA4D, PLEKHO1, ERI1, ACP6, SPINT3, ECM1, KRT19, SPINK2, LILRB1, KLB, NOMO1, SELL, SUGP1, TXNDC15, ANXA2, CTSO, KIR3DL2, MECR, RBP2, SLAMF7, NHERF1, HMBS, FAM20A, HLA-E, PARP1, FCER1A, TSPAN15, TREM2, NECTIN1, CPXM1, IFNL1, TRIM58, CLEC7A, PENK, ABO, SIGLEC7, EPO, CCL25, NHLRC3, SPP1, PTPRR, LPO, FLT3LG, CLEC4G, LILRA2, PPP1R14A, ACY3, RIGI, IFNAR1, ADAMTS8, KIT, CCL26, AMY1B, GLRX, RELT, LY6D, YOD1, TEX101, CAT, ARSA, TEF, MMP3, MMP12, DDHD2, IL19, PTPRS, USP8, CA1, LILRB5, RETN, CGA, PLXNB2, GHRL, AIF1L, GPC5, PAEP, RBP7, DDR1, GALNT10, ATRAID, VAMP8, LRG1, WWP2, REG3A, TALDO1, FXYD5, HEG1, IL16, GART, AKR7L, JPT2, FHIT, CEP112, EDAR, CC2D1A, VCAN, EXTL1, LTA4H, ERBB4, AFM, ANGPT2, MTUS1, LATS1, OGA, SELE, HNMT, AOC3, CALB2, PCBD1, AHNAK2, CDH1, ST6GAL1, PRSS22, AP3B1, FIS1, TCN1, CXCL5, THPO, SNED1, ALDH5A1, AXL, CCL19, BNIP3L, VEGFA, ENDOU, ART5, YAP1, GSTA1, PGLYRP4, FUCA1, STX4, CD14, HDGFL2, TOP2B, ROBO1, BTD, SNAP25, NAAA, ZBTB16, GNPDA2, SPINK6, PGLYRP2, DNAJB6, BTN3A2, KLK12, EDDM3B, MAMDC2, ALPP, KLRK1, RBP5, PVR, TREML2, PLA2G2A, MRC1, NUDT16, APOA4, POMC, FKBP4, AMN, CD84, SERPINA4, EDIL3, CARHSP1, CD58, COL28A1, CHCHD10, BOC, DSC2, ANXA10, CSF3, FCAR, CHGB, CD164, SORCS2, LCN15, TJAP1, RNASE3, GIP, SERPINE1, IL22RA1, SSC5D, MMP9, PDIA4, IGDCC4, LRCH4, GMFG, HS3ST3B1, GRP, TNC, CD209, NUB1, CPA2, CTSS, PF4, CASP1, F11R, AIF1, RBPMS2, ITIH1, CCL24, EGFL7, SKAP1, DDC, PRND, SERPINF1, PLA2G10, DCC, CFHR2, B3GNT7, TRIM25, DSG3, AGER, VWC2L, MYOC, TIMP4, P4HB, COL15A1, ANG, ACRV1, RAB11FIP3, HS1BP3, NADK, HSDL2, PLAT, FLT3, EPS8L2, BRSK2, SCARA5, LCN2, CA14, AMOTL2, WFDC2, SERPIND1, ANKMY2, VMO1, LAT2, LZTFL1, ADAMTSL2, CDH15, LIFR, GMPR, CD300LF, FETUB, EGFR, CTHRC1, GFRA1, PMVK, IDUA, ORM1, PLA2G7, SGSH, DUSP13B, GP6, MTSS1, FCRL3, CD72, FGF5, ZP3, ASAH1, CDC27, SORT1, TPR, PXN, HS6ST1, FXN, LPA, SEZ6L, TNFAIP8, FOLH1, UNG, TPK1, HIP1, LTBR, ERP44, IGSF9, CD276, CSPG4, BCL2L15, CXCL17, TNFRSF13C, TYRO3, SIGLEC1, NUCB2, MEP1A, OTOA, INHBB, SPRED2, MAN1A2, CTSH, UNC5D, TNIP1, MARCO, EPGN, RABEP1, SPRY2, LY9, LPL, S100A4, IL2RA, CSF2RB, PLXDC2, S100A12, CX3CL1, PTH1R, ANXA5, PRKAB1, STC2, PEAR1, STAB2, DTX3, TGFBR3, NFE2, GLB1, CCL13, IL17D, CES2, CST5, GP1BB, SCGB3A1, MERTK, IL10RB, NTRK2, FES, FOXO1, RPL14, MZB1, TNFSF11, SUSD4, EIF2AK2, RNASE1, PON1, CNTN4, OLR1, SDK2, TRIM5, CCL4, SOD1, BAG3, CA11, CD33, SBSN, SEC31A, CD300LG, RTBDN, GGH, CA2, SRP14, ENO3, ERMAP, HEXIM1, PDGFRB, GPRC5C, ADAMTSL5, PILRB, BLMH, ERN1, ATRN, IL36R, ACADM, ITGB5, ZFYVE19, ICOSLG, IL1RN, CRYGD, CPOX, C3, ADH4, ADA2, ICAM3, MSR1, KRT5, CNTNAP2, TGFBI, TIMM10, LGMN, LY75, CD226, PCDHB15, GP2, ANGPTL2, VAT1, SCARB2, INSL5, FCER2, AMY2B, CRISP3, LRRFIP1, RSPO1, CA4, PDGFRA, EPHA2, MBL2, KRT18, PKLR, FGL1, SLMAP, NEXN, PROCR, KYNU, TSPAN1, CACYBP, MVK, MFAP4, CXCL12, PIK3AP1, OMG, DYNLT1, ITGB6, MEGF9, BCAN, SEMA3F, IL7, TIMP2, MELTF, ADAM12, APEX1, AMY2A, PNLIPRP2, CHMP6, SIRPA, PTPRN2, CRACR2A, CD302, CTSB, SPINK5, MYDGF, CENPF, TGFB1, SERPINI2, ASGR1, CD300A, CNTNAP4, PCDH12, CD1C, GAS2, CDH3, HAVCR2, TNFRSF19, CRIP2, GRPEL1, HRG, MEGF11, APOA2, NRP1, TPSD1, IL18, IL18R1, PECR, DPEP2, DRC8, GHR, DEFB104A, CPA1, IGSF8, MAP2, ADGRE2, PDZD2, PSTPIP2, CAPS, GPHA2, GSTA3, FABP3, NID1, REG1B, NOTCH3, CPB2, AKAP12, PPCDC, CRYBB1, CLSTN3, CNTN3, SMOC2, CPTP, MDGA1, LILRB4, AFAP1, ACADSB, LXN, PLXNA4, CHLSN, IL6R, FCRLB, CXCL10, SDC4, CEP20, LGALS8, GGCT, SEMA6C, FCRL1, MSMB, EPHB4, FKBPL, NPTX1, SERPINF2, KEL, TXNDC5, CRISP2, SULT1A1, SERPINA6, CLGN, VAMP5, USP28, SCARF2, CEBPB, TAB2, PMM2, MMP8, APOM, PARD3, LAMA4, ADGRE1, ERBB3, CNP, IGF2R, IGFBP4, DAPP1, ENPP6, CNTN1, ITPR1, MAX, CD207, PIGR, CD86, TCN2, MDH1, TSPAN8, TNFRSF21, LHPP, ATOX1, IL15RA, CPPED1, NAGPA, FAM3D, VASH1, ATXN2L, ENO2, HGF, ATXN10, GPC1, ALDH1A1, PRTG, MILR1, CFHR4, ECI2, IGSF3, CST6, ITGA11, SERPING1, FOLR2, FGF23, CREG1, TG, SHISA5, ODAM, MAN2B2, GSTT2B, ENTR1, GCHFR, PGF, PAM, TBC1D17, ACOX1, EPHA4, ECHS1, NOS1, CIT, CCDC80, CDH6, CTSE, GBP2, CFH, MEPE, SPTLC1, TP53, ARHGAP45, NOTCH1, TSC22D1, TFPI2, OBP2B, SLC27A4, CHAC2, CD274, TTR, CD300C, CHCHD6, TLR3, TP53I3, ACTA2, MPI, NSFL1C, STAT2, FOXJ3, VASN, PCDH7, GC, CDH23, LRRN1, DNPH1, LSP1, CCL23, TYRP1, DNER, PER3, ITGA5, AREG, SUMF2, SIGLEC10, PRKD2, GFER, CKAP4, BLVRB, MAMDC4, LCAT, BID, ADAMTS13, CD200, BACC1, CBLIF, NRTN, WFDC1, RNASE10, SEZ6L2, GDF15, TCTN3, MAVS, CCL11, ADAMTSL4, CD34, RARRES1, SLAMF6, VEGFC, SCRN1, ASGR2, CTF1, RPE, RABEPK, SMAD3, BMPER, OSCAR, MGMT, TNFRSF6B, TFF1, SNCG, PKN3, ENPP5, GFRA3, THBS2, IQGAP2, ACRBP, TNFSF13, FAM13A, IL6ST, LRPAP1, ABHD14B, SPAG1, DHRS4L2, MMP13, RAB2B, HAGH, CD177, DUSP29, REN, CPVL, INHBC, LGALS3, ANPEP, ESAM, SHBG, SERPINA3, CCN3, MMP10, PPIE, SHPK, S100P, SUSD5, CFHR5, ICAM1, CXCL1, ENTPD6, SERPINB9, EGLN1, CDH5, UPB1, VSTM1, TREH, HSPG2, CALB1, IFI30, BANK1, CD101, APP, IL34, CDNF, DPP4, BTN2A1, RBM17, FLT4, MASP1, CD5, LGALS4, SLAMF8, ISLR2, MOG, AHCY, ING1, NAMPT, HPGDS, CA9, IGFBP7, FURIN, GALNT3, S100A3, A1BG, TMEM132A, FCRL6, S100A13, TCL1A, LAIR1, REG4, EGFLAM, CALCOCO1, ZPR1, APOA1, FSTL1, GP5, PSME1, AMBN, SELP, TIMD4, NPDC1, CEACAM19, ITPA, CCL27, TMEM106A, PLA2G1B, HYAL1, IFNLR1, GSTM4, ACAA1, YES1, DEFB4A, ROBO4, CD4, RNASE4, PLTP, CEACAM8, LYVE1, PNLIPRP1, PTGR1, CD200R1, SLITRK6, FAS, AKR1C4, ACP5, NXPH3, CD8A, PTPRK, OPTC, PODXL2, INPP5D, GOT1, C1RL, COL24A1, ROBO2, MYBPC2, DNMBP, PTGDS, ACVRL1, RNASET2, ENPEP, FAM3B, CES3, EVI5, LRRC25, CTRL, NT5C, ACY1, APOBR, TINAGL1, BCAM, LYZL2, CYTL1, RNF149, TRIM21, CCL2, CD46, UBAC1, PARK7, PRCP, LEPR, SFTPA2, C1orf56, SCG3, NOS3, ADD1, ASAH2, PACS2, COL3A1, CLEC11A, PCBP2, AMIGO2, CRTAM, ARHGEF5, INSL4, CEP85, CPB1, THSD1, LIF, BMP10, TLR4, SDC1, FOLR1, HRC, KLK15, WASHC3, ADGRD1, FABP9, MIA, CASP7, PRTFDC1, TXNDC9, TGFA, MNDA, LRTM2, AMPD3, DNAJB1, STX16, RBKS, ITGAM, VWC2, SORBS1, DBNL, CHL1, IL17F, CLEC12A, IST1, FOLR3, IGFBP6, GFRAL, GPR37, CNPY4, GIPC2, CA6, PSRC1, FLRT2, FBLN2, SAMD9L, PLPBP, MGLL, PVALB, DNM1, TRAF2, TBCB, BMP6, TNFRSF8, MET, LTA, DKK3, LYPD8, NOS2, PCDH1, IL1R1, CALCB, LDLR, ADAMTS16, CTSL, STXBP1, COMMD1, CYB5R2, ACYP1, IFNGR1, IGF1R, IFIT3, RBP1

Column: Table_1.XLSX-Supplementary_Table_9-Unnamed_3
Genes (1985): CTHRC1, FAM20A, MEPE, GP6, TXNRD1, TK1, FOXJ3, DEFB104A, LYZL2, ECHS1, ISLR2, GLRX5, SERPINA12, THPO, SPON1, ERC2, DCBLD2, ACP5, GGACT, TPSAB1, LRRFIP1, FTCD, AMFR, FURIN, PYY, SCN4B, FKBP4, NT5C3A, CXCL12, COL4A1, ANKRD54, SAT2, BANK1, F2, PPP1R14D, HPCAL1, DECR1, CXCL5, CASP8, LPA, DNPEP, ANG, GSTA1, F12, RLN2, SH2B3, GUCA2A, CCL7, TNFRSF21, TNFRSF13C, SCGB3A2, NRTN, ATP5IF1, ADAMTSL2, CCL17, F11R, IL17RA, MERTK, CPVL, PPP1R14A, B3GNT7, QSOX1, OSTN, COL3A1, VSIG10L, SDHB, RANBP1, CD36, SCLY, CPM, TNFRSF11A, KIR2DL3, BMP6, VSIG2, PRDX6, TNFRSF4, S100A16, ECHDC3, HS6ST1, TXN, UNC5D, EPHB4, CLEC4M, ZBTB16, CHGA, RPE, CA14, MSRA, GAS2, CLMP, SCRG1, SORT1, MDK, SMAD3, ANGPT1, IL1RAP, HSPG2, TNFAIP8, MANSC4, HAVCR2, CXCL10, IGFBPL1, CALB1, CCL18, FOLR2, GDNF, DMP1, ADGRE2, COMT, DBNL, OMG, MFGE8, BST1, UROS, GRP, CTRL, PSMG4, ADM, CDC27, TNFAIP2, RSPO3, INSL5, PIK3IP1, GRK5, MTR, DRAXIN, ENG, SUSD4, ZPR1, GPIHBP1, S100A4, CBLN4, ITGAV, DEFA1B, DPEP1, EPO, INHBB, C2CD2L, GCHFR, BACH1, TSPAN15, TRAF2, VSTM1, FGF2, LEFTY2, IST1, EXTL1, LGMN, KDR, HMCN2, NCAM1, AP3B1, IL2RA, MILR1, KLK15, PI16, CLEC7A, OCLN, APP, PLA2G1B, STAMBP, PRTN3, TBC1D17, MGMT, CXCL16, RNASE3, ITGA5, HLA-E, VMO1, RTN4IP1, ANGPTL7, TP53, GPR158, IL12B, ADA2, ZBP1, PCDH17, VAMP8, IFI30, QDPR, TMED8, IL1RN, C1QTNF6, LAT, PLTP, ALDH3A1, ESAM, IFNG, PILRB, BID, TIPE2, PLB1, GZMH, EPHB6, IL10, TIMP2, KLB, AHNAK2, FCRL2, HBZ, MMP13, C5, ARSB, FABP4, TINAGL1, VWC2, KLK12, TNFRSF19, NPC2, ORM1, SNAP29, ADAMTS4, DLK1, RNASET2, CLU, CA2, MINDY1, SKAP1, SPINT3, CFI, FABP6, NCF2, HSPB1, GLRX, TNFRSF1B, TACSTD2, A1BG, TDP1, ENPEP, SSC5D, CELSR2, PON2, MAP2K1, CNPY4, ENO1, CRYBB1, ST3GAL1, KIT, NAGA, MAMDC2, REG1A, CTSB, IFNGR2, CFHR2, ARHGAP25, WFIKKN2, FAM171B, IFNAR1, GPHA2, CEACAM21, CSF2, NAGPA, SPINK4, TCL1A, MB, NPTXR, OLR1, VSIR, PRKG1, PRSS22, ANGPTL1, MMP3, CCER2, ASAH2, SLAMF7, APOA2, NOMO1, CDHR5, IL7R, FGFR2, PEAR1, LYPD3, MASP1, KIFBP, SDC4, FGFR4, AXIN1, EFNA4, BTN3A2, MEP1B, FAM13A, ANGPT2, FSTL3, DRC8, NELL2, IGHMBP2, CXCL9, SERPINA9, PLAUR, SIGLEC9, COMP, HSPA1A, TMEM106A, MRI1, CD48, CD276, BOLA2B, SELE, FASLG, SEMA6C, ADAM15, IL36A, ICAM1, SERPING1, CA11, ING1, CA12, RASSF2, CFB, AXL, GSTM4, AMY2A, TSPAN8, SLAMF6, ITGAL, LAIR2, DYNLT1, ALPP, REG4, TNFRSF10B, PPL, EPHA2, FKBP1B, CRIM1, LUZP2, TOR1AIP1, ANGPTL3, ITIH4, IL15RA, CD74, LECT2, GLB1, HRC, GPC1, CD200, CIAPIN1, KIF1C, ICAM5, CDSN, CDH15, LAMP1, LCP1, C1R, IL36R, ITGA2, PRG3, RNASE10, MUC2, RALY, NPDC1, FABP2, ADIPOQ, FGF21, HRG, SERPINB6, RGMA, RBKS, LAMB1, CLIP2, CD4, LGALS8, CLC, KLRD1, RILPL2, PILRA, TLR4, GPA33, NSFL1C, SPESP1, ROR1, HDGFL2, GMPR2, S100P, ST6GAL1, CCL14, CDHR1, ACRV1, ACAA1, RILP, CDH3, THBS4, KEL, GDF15, GMPR, IL22, SMPDL3A, TFF1, PARK7, VAMP5, UROD, PLPBP, MAP2, CPB1, NCS1, NAMPT, SCG3, ELOA, UXS1, CRISP2, GP2, PPME1, CD300A, HPSE, GOLM2, ASGR1, STXBP1, CA3, PTPRB, WASF1, LYPD8, ITGAM, DEFB4A, GATD3, MOCS2, SBSN, FABP1, FABP3, AIF1L, CRYGD, GALNT2, TCTN3, ITIH3, DNPH1, MME, LACRT, MMP12, CEP20, FBP1, IGF2R, SOD1, CPTP, CHCHD10, MBL2, KLK6, MICA, TXNDC9, ADAMTS1, TTF2, GAL, CRADD, AREG, DKK1, TNFSF11, ADGRD1, SPRED2, SIGLEC1, CDCP1, VCAM1, SNAP25, VCAN, ANPEP, LAYN, DNMBP, SERPINI2, AFAP1, PTPRH, SGSH, FCRL6, UNG, KLK7, PBLD, TFPI, SLC16A1, PIK3AP1, CLEC4G, RTBDN, CD248, CDH23, RETN, IGFBP7, PRTG, RWDD1, UPB1, CCL24, CALCB, PCBD1, CXCL14, FRZB, LTA4H, SPAG1, KLK3, PKD2, LY96, WNT9A, SEZ6, PLXDC1, ROBO2, GP1BA, NMNAT1, PNMA1, IL18, TMPRSS11D, EVI5, MMP7, EHD3, LTBP3, PHACTR2, IL4R, CLEC1A, FST, DDR1, LY75, HMBS, CD27, GZMB, IFNL1, AMPD3, CCN2, PBXIP1, ACE, IFNGR1, CXCL11, ULBP2, PGLYRP1, PGD, IL6R, PLG, AGT, ITPA, EIF2AK2, RABEPK, PECAM1, PTK7, PPIE, FABP5, RRM2, NIT1, PEBP1, SCARF1, DARS1, NTRK3, MMP8, TPP1, AKR1B1, APPL2, CD300E, DHRS4L2, GBP2, MET, F13B, CCL25, TSPYL1, PRSS2, CEMIP2, TIMP3, CRYM, VTI1A, SMARCA2, IFNLR1, SIL1, STC1, FN1, PER3, MUC13, SFRP1, DSC2, PCDH12, PCOLCE, CX3CL1, GM2A, SMPD1, PRCP, SERPINA4, IL18R1, FCGR2B, NAPRT, CDA, ACOT13, FABP9, APCS, LONP1, CD34, GLT8D2, NPY, EDAR, KRT18, ASGR2, CEACAM19, PRR4, RAB11FIP3, LAMP3, MYOC, FGL1, FAM3C, CELA3A, GFRA2, TREH, CTRB1, CNTNAP4, LY6D, PCDH1, EDIL3, IL16, PTX3, GP5, CD70, NUB1, PRDX2, ART5, CCL27, DDI2, F2R, ADD1, DAPK2, ODAM, CHLSN, COQ7, CLEC10A, PARD3, SPTLC1, SCAMP3, MSTN, LMNB1, DCTPP1, TFF2, CCL4, CTSZ, SMOC1, ARSA, PPM1F, SAMD9L, DSCAM, MATN2, SELENOP, TNFSF13, LRG1, SDC1, ADGRE5, CCS, APOA4, C2, RALB, GNPDA1, SUGP1, CCL21, TFPI2, STK4, MXRA8, DKKL1, FGF23, GC, KLK1, EPPK1, SCARA5, VWC2L, BNIP3L, MIF, CRTAM, CGA, PDGFRB, CC2D1A, SLC39A5, MICALL2, CALCA, TFF3, TNFRSF12A, CEACAM1, CELA2A, GPR37, TJAP1, POSTN, ANXA2, TFRC, ELN, CTSC, LILRB1, CCL8, ENTR1, FGFBP1, DCTD, IRAK4, TRIM21, FSTL1, FGA, FCAR, CAT, AMY1B, PRKAR2A, IMPA1, ASAH1, ECI2, GRHPR, CXCL17, ADAMTSL5, FUCA1, OGFR, PRDX3, LHB, TIGAR, ABL1, DNAJB6, BCAT1, TRIM58, CDON, MAX, MMP10, ADA, SERPINB5, SELL, TIGIT, PARP1, CD14, HNMT, SERPINA5, ESM1, CEACAM6, ACTA2, PDCD1, SPINK5, RSPO1, MTHFD2, MTHFSD, ADAM8, DPP7, PDZK1, MEGF11, IL17D, GIPC2, CD302, NAA80, BTN1A1, ERN1, AGXT, PSAP, PCDH7, MESD, ANXA5, CD160, GRPEL1, TNFRSF6B, FLRT2, ANXA10, SERPINA11, BRSK2, CCL15, MDH1, C1QTNF9, INPP5D, ECE1, BMP10, RNF149, CLPS, PRDX5, SWAP70, SIGLEC8, PF4, S100A14, CFHR5, PODXL2, ACOX1, CD5, CA6, APOL1, MPI, FOLH1, CSF3, CCL2, PMM2, CCDC50, NOTCH1, MMP9, TREML2, GHR, IL5RA, BCAN, GIMAP8, SULT2A1, PTGDS, MAP4K5, CD22, SCGN, FCN2, COCH, DTYMK, PCSK9, CLUL1, S100A12, PLEKHO1, LRPAP1, PSMD9, PXDNL, MVK, ITGA6, CCN3, LPL, EFHD1, IL31RA, C3, CHMP1A, SIRT2, SUMF2, NIT2, BOLA1, IL36G, LAG3, TPPP3, NAAA, HYAL1, NECTIN1, CEP85, TF, GFAP, SIGLEC5, PRAP1, ENPP7, RNASEH2A, BAMBI, FXYD5, CFD, CASP7, AMBP, ENSA, PRRT3, PTGES2, PTH1R, GIT1, VIT, ALCAM, VGF, OXT, HYOU1, GIMAP7, CXCL13, PRSS8, LMOD1, C9, GRAP2, CA5A, SCGB1A1, TNFSF14, CD177, C1S, WWP2, PSAPL1, ITIH5, MAPK13, AGR2, OTOA, IDI2, PROC, UBAC1, IL18BP, VPS4B, HPGDS, SPINT1, PLA2G4A, IL19, CERT1, TANK, CLIC5, SDK2, PDCD5, CNTNAP2, HEXIM1, CXADR, MTIF3, ESYT2, MSR1, NOTCH2, PLXNB2, C1orf116, SERPINA3, ADGRE1, ADH1B, PHLDB1, AMIGO1, TPSD1, PALM2AKAP2, LGALS9, GBP4, RECK, LBP, ACAN, MCFD2, COL6A3, NCR3LG1, PSME2, MYO9B, MARCO, SPINK8, BAG3, DUSP29, MCEMP1, GOLGA3, KLRK1, CCL3, F3, CD226, ATXN2L, AHSP, GALNT10, CR1, CPPED1, CD40, ANGPTL4, CST3, SERPINB9, RHOC, CD28, TNFSF10, CD55, SEMA7A, SLAMF1, LIPF, C1QTNF5, FCGR3B, SERPINB8, SCPEP1, GPD1, BLMH, CXCL6, DPP4, TYMP, CRELD1, PVALB, WFDC2, YAP1, TNFRSF11B, VNN2, TTR, PODXL, TYRO3, TNFSF12, CASP9, COL9A1, CACNB3, VTCN1, IGSF3, LEPR, RAB2B, CHGB, C1RL, LILRA6, CXCL8, VEGFB, BLVRB, CLGN, RNF43, REEP4, ERBB3, C19orf12, C1QTNF1, SOD3, GSN, CFHR4, CD164, NPTX1, MEGF9, MECR, MYBPC2, REG3A, PON1, DDT, SERPIND1, APOE, PCDHB15, PAXX, IL1R1, PKN3, OGA, NFKBIE, INPP1, LGALS3BP, CEP112, SV2A, ENAH, FGR, PINLYP, TBCA, TRIM5, GHRL, PNLIPRP1, THTPA, PTPRS, IGF1R, HMOX2, PHYKPL, BCR, AOC3, NFU1, CLSTN2, SDCCAG8, LZTFL1, NT5C, TNFRSF1A, PSG1, AHNAK, TMEM132A, STAB2, NFE2, LIF, TGM2, TPK1, FCGR2A, NINJ1, PADI4, SPINK6, ERI1, CEACAM16, EDN1, NUCB2, PLSCR3, DNAJC6, PENK, CHL1, C2orf69, ASPN, GIPC3, C6orf58, VSTM2L, CPB2, CEACAM20, COL15A1, VSNL1, FCER1A, LDLRAP1, VEGFA, EFCAB14, CFH, IL20RB, MRC1, RNASE4, PLXDC2, DXO, KLK13, KIR3DL2, ADAMTS13, SHPK, CPA4, APOF, SOST, LTA, TNFRSF17, NCAN, CD6, SLITRK1, GSTT2B, OLFM4, PCBP2, TMEM25, NFKB1, CD84, PLAT, TGFBR3, PECR, AMOTL2, PYDC1, CALCOCO2, LCAT, GCNT1, PEPD, WFDC12, IDO1, RBPMS2, PLXNA4, SFTPA1, APRT, NRP1, KLK10, CD58, LGALS7, SUOX, CKAP4, SERPINF1, FCRL5, ARL2BP, CTRC, CNTN5, CLEC11A, REG3G, COL2A1, ADAM12, PDIA4, SPRY2, APOBR, NUMB, ANXA3, AGRN, FCRLB, FGFBP3, NADK, MST1, COL5A1, MSLN, GORASP2, BDNF, NOTCH3, FOLR1, XRCC4, F11, CD2AP, ISM1, PCSK7, ADH4, PROK1, IGFBP2, ENTPD5, SPON2, NT5E, DGCR6, TGFB2, GPR15LG, GFER, CA13, SOD2, CASP1, BSG, FBLN2, THBD, DNAJA4, CD7, BCL2, REG1B, BMPER, AP1G2, PAFAH2, HSD17B14, CPXM2, KLRB1, EPHA4, NID1, DAG1, ACVRL1, YOD1, OSMR, RBM17, STX16, HLA-A, ICAM4, CAPG, NRCAM, PTPRZ1, IL22RA1, WFDC1, EBAG9, PDIA3, PAG1, TLR3, HSPA2, PPCDC, LIFR, SORCS2, TPR, YES1, HLA-DRA, DDC, CTSO, MEGF10, AARSD1, KLKB1, KLK11, IPCEF1, CDH17, PCDH9, GGT1, CDNF, TMSB10, GALNT5, NMI, VASH1, GAS6, CD59, SIGLEC7, NAGK, LACTB2, MZB1, TACC3, CSF3R, SSC4D, BCAM, CRYZL1, CST5, OPLAH, LRIG1, NUDT5, PGLYRP2, CANT1, CD207, DPT, COL18A1, B4GALT1, SEC31A, ENTPD2, LAIR1, KLK4, EFNA1, IL17F, CTSL, CPQ, CHMP6, SLA2, C1QA, TSPAN1, CIT, OSM, FAP, BGLAP, ICOSLG, TNFRSF14, SERPINA6, F7, JPT2, PDLIM7, COL1A1, CCN4, CARHSP1, HADH, SUSD2, APOC1, PLA2G7, KIR2DL2, CD209, INSR, CA1, P4HB, ASRGL1, TALDO1, ARG2, LCN2, HSDL2, INSL4, RBP1, ACADSB, JAM2, TIMD4, NECTIN2, PTPRF, CSTB, CPA2, FADD, SHISA5, NUDT16, TWF2, PM20D1, CD200R1, RAD23B, KYNU, SIRPA, SLMAP, SESTD1, DTD1, ACADM, DSG4, AFM, NPTX2, NELL1, CGB8, MCAM, RNASE1, IL7, CRISP3, ITGB2, SIAE, LILRB5, ADAM23, IL1R2, SPINT2, PPP2R5A, NFASC, GLO1, MGLL, C4BPB, SPINK1, THBS2, CCL20, ADAMTS16, CNTN3, PRELP, PRSS53, PTS, PLA2G15, KIR2DS4, FETUB, AZU1, ANGPTL2, DSG3, CLEC5A, SPOCK1, SLAMF8, CD300C, ST13, TNFSF8, EPS8L2, TCN2, LILRA5, CBLIF, SCGB3A1, CHI3L1, BTC, CTSV, FCRL3, GUSB, VAV3, SERPINB1, RAPGEF2, NEXN, STX8, TGOLN2, LYVE1, LSP1, ROBO1, ATP6V1G2, PDCD1LG2, ADGRB3, CLEC3B, OBP2B, CCL5, MAPKAPK2, CSF1R, CRH, TNFSF13B, PTGR1, TGFBR1, HIP1, TBC1D23, LHPP, SIGLEC6, FHIT, GPNMB, NCAM2, TRIM40, ADAM22, RELT, DCN, CEACAM5, ITGA11, BACC1, IL12RB1, EREG, TNR, DDAH1, PDGFRA, CST7, CTSS, ITGB5, SPARC, PIGR, BCHE, CCDC80, ACRBP, LXN, SORD, GP1BB, FBN2, CHRDL2, TMPRSS15, CAPS, GMFG, ERBB4, RBP5, FGFBP2, PROCR, CD80, CST6, C7, PAM, ENO3, MIA, WIF1, LILRA3, NPPC, LGALS4, ERBB2, DCXR, IL17RB, SHBG, IL32, ADAMTS8, GPC5, PDGFC, TIMM10, EPHX2, ENPP2, CDH6, UMOD, DKK4, CD8A, AIF1, IGFBP4, EFEMP1, C1QL2, CA4, DNM1, TMPRSS5, VEGFC, EDDM3B, NME3, UBE2L6, MAPK9, ANXA4, VAT1, CAPN3, HBQ1, NOS3, NFATC1, STX4, VASN, LDLR, SERPINH1, C8B, CDH2, HAGH, TEX101, DBN1, CD83, CPE, CRACR2A, PON3, ALDH1A1, EPGN, RARRES2, PTPRM, DPP10, CD274, AKR7L, LMNB2, DCC, GFRA3, PAEP, DPEP2, GNPDA2, SLURP1, CD72, SPINK2, CLSTN3, CSPG4, AFP, IGFBP6, PACS2, NPL, MAMDC4, RTN4R, B4GAT1, CPXM1, USP28, S100A11, PALM, CDH1, TIMP4, PRSS27, AMN, PKD1, FOXO1, CTSH, IGSF21, CYB5R2, PADI2, ACY1, NAP1L4, CD33, DBI, CKMT1B, EDF1, CACYBP, SERPINC1, CD101, AMY2B, PDZD2, CD63, DPY30, ANKMY2, AKR1C4, PRKAB1, HSBP1, PVR, WARS1, LRIG3, NRP2, VNN1, CST1, ARHGEF5, TNFRSF13B, NHERF1, DTX3, GSR, MEP1A, CEACAM8, SNED1, FNTA, FAM3D, SLC4A1, CCDC134, RPA2, AAMDC, IGFBP3, TARBP2, KLK8, FCN1, CRTAC1, TAB2, ENO2, TGFBR2, SUSD1, EGFLAM, BPIFA2, CRNN, LILRB2, OGN, INHBC, GBP1, CD164L2, SAXO6, GART, SIRPB1, CRIP2, MYOM2, IGSF9, SERPINI1, ZFYVE19, CALCOCO1, CTBS, ART3, ACYP1, NECTIN4, TRIM25, RAB6A, SPARCL1, SH3BP1, FUOM, CEP170, HCLS1, FKBP7, MTSS1, LTBP2, ADAMTS15, CDKN1A, MAVS, CCN1, SHH, HMOX1, SCP2, MSMB, AHCY, AMIGO2, NUDT2, CMC1, HBEGF, DBH, F10, IGSF8, GGH, S100A13, DNER, PRG2, TNN, CWC15, FLT3, TBCC, CNTN1, MPO, AMBN, MLN, CREG1, MCEE, DKK3, CSF1, LATS1, NOS2, OPTC, HGFAC, ENPP5, BST2, GSTP1, THOP1, RRM2B, CD244, TXNDC5, EPHA1, SRP14, RIDA, CRELD2, CNTN2, CCL22, SEMA3F, PAMR1, CNDP1, ASPSCR1, CXCL1, CEP43, CCL13, AGRP, CBS, DOK2, HJV, DPP6, KHK, CALB2, STX7, AOC1, CES2, CLEC12A, LY9, RGMB, HEBP1, LYAR, FES, OSCAR, DSG2, PRKD2, TYRP1, TRDMT1, GOT1, SLC27A4, ENDOU, CNP, CD109, RABEP1, CCL16, KIRREL2, IL17C, SPP1, LAP3, EIF5, THY1, NTF3, DOC2B, ARB2A, ITGBL1, FKBP5, SH3GLB2, TREM2, ATRN, FIS1, CTSF, IL34, CES1, MMUT, SNCG, PGA4, SEL1L, DNAJC21, KAZALD1, ATRAID, RBP7, STAT2, ATXN3, LRRN1, LCN15, NTRK2, DNAJB14, SORBS1, KRT19, APBB1IP, ZP3, BIN2, KLK14, DLL1, TDRKH, TNFRSF10A, KIR3DL1, TEK, HDGF, GGT5, COMMD1, CRIPTO, MDGA1, LGALS1, SFRP4, MINK1, KLRF1, BTD, RET, KRT5, PTPRC, IGFBP1, PRND, PAPPA, CD46, GSTA3, HGF, GFRA1, POMC, NEO1, IFIT3, CHAC2, VWA1, LAT2, TNXB, COL24A1, NOS1, RIGI, ENPP6, SULT1A1, SELP, MELTF, TNFRSF9, LYSMD3, NID2, QPCT, GNAS, EGFR, FSHB, ARHGAP45, METAP1D, KITLG, FUT5, SERPINE1, CA9, FCRL1, KIAA0319, BCL2L15, PSME1, IGDCC4, MFAP4, HSPB6, SUSD5, SEPTIN9, CTF1, FLT3LG, EZR, PRTFDC1, FARSA, PGLYRP4, SNX18, CD86, TNIP1, CCL19, TNC, LRRC37A2, ENTPD6, CETN3, AHSG, GRN, ICAM3, PZP, ZBTB17, GGCT, MAN1A2, ITIH1, PNLIPRP2, CR2, ERP44, LRRC25, APOA1, LRTM2, HEG1, PDIA5, LRP11, CSF2RB, ATXN10, PTPRN2, CPOX, SELPLG, CEP152, FCAMR, LTB, CD300LF, AGER, TAFA5, GALNT7, SMOC2, FUT8, TP53I3, ARFIP1, OMD, TOP2B, MOG, IMMT, TGFB1, TGFBI, SEZ6L2, ACP6, CYTL1, ITGB6, PFKFB2, CCL11, ATOX1, CHCHD6, DAPP1, PSCA, EIF2AK3, SCARB2, HS3ST3B1, BPIFB1, MAN2B2, ITGB7, CPA1, EIF4G3, MATN3, SLIT2, GPRC5C, SETMAR, AKAP12, LRCH4, ITPR1, PXN, VCPKMT, SMPD3, ACY3, IQGAP2, IDUA, ROBO4, FXN, PRDX1, PSTPIP2, PGF, OXCT1, PDGFA, APOH, NPPB, ABO, SLC39A14, CD5L, IL33R, WFIKKN1, LTBR, CLEC1B, FKBPL, RBP2, CCL28, COLEC12, BOC, TLR1, ERMAP, PI3, OMP, LAMA4, EHBP1, ARHGEF10, TBCB, SERPINF2, RNASE6, NHERF2, PLA2G10, CTSD, GCLM, MMP1, JAM3, CAMKK1, CILP, MYDGF, ECM1, TG, EGFL7, FNDC1, RARRES1, CASP3, APOD, CRHBP, ADAMTSL4, ICAM2, TGFA, TSC22D1, GZMA, PIBF1, LRRC38, VSIG10, MTUS1, FDX1, GNLY, CD1C, MAD1L1, PTPRR, BAIAP2, PSRC1, S100A3, COL28A1, SNX15, ALDH5A1, GRIK2, TEF, PLIN3, BPIFB2, CENPF, KYAT1, ADAM9, CLEC14A, SCRN1, CD300LG, LGALS3, APOM, TNFRSF8, TXNDC15, PTPRK, CHIT1, REN, WASF3, DNAJB1, NCR1, PTN, CDH5, SPRR3, TNF, RPL14, SEMA4D, FCER2, CCL23, LPO, EBI3, TST, SCARF2, TNFRSF10C, MNDA, YJU2, SCG2, CEBPB, NHLRC3, MPHOSPH8, ADGRG1, ACP1, SEPTIN8, SERPINE2, WASHC3, HAVCR1, HDDC2, FAM3B, PLAU, RABGAP1L, CTSE, TIE1, PDCD6, LPCAT2, ANXA11, SFTPA2, FOLR3, PMVK, RAB44, HS1BP3, SHMT1, THSD1, MANF, XCL1, MUC16, LILRA2, HIP1R, BLNK, PLCB2, NBL1, CD79B, DDHD2, SUMF1, CES3, EGLN1, NPHS1, GIP, CCL26, AKT3, FGF5, EGF, CNTN4, SF3B4, ABHD14B, CHAD, SERPINA1, PKLR, SNCA, DTNB, LILRB4, USP8, SEZ6L, FAS, CASP10, CCN5, SIGLEC10, IL10RA, GALNT3, SLITRK6, SAA4, BTN2A1, MITD1, PROS1, GASK1A, C1orf56, MYOM3, GFRAL, CGREF1, FLT4, ARG1, NXPH3, APEX1, SNX2, PDE5A, ACHE, SFTPD, PMS1, SNX9, TCN1, PLA2G2A, CDHR2, TPMT, IL6ST, CD38, IL10RB, VWF, STC2
